Paper: PMC12603794 (part 1 of 2)
Source: Rummagene, which extracts columns of genes from supplementary tables. Genes are given as human symbols even where the study used another organism, and not in the table's order.

Column: ALZ-21-e70894-s001.xlsx-Table_S3-Table_S3_Differential_protein_abundance_analysis_results_for_memory
Genes (605): AAGAB, AASDHPPT, ACADS, ACBD7, ACHE, ACVR2A, ADAM10, ADAM23, ADAT1, ADGRG1, ADGRL3, ADH1B, ADPRS, AFAP1L2, AFM, AGAP2, AGAP3, AGFG1, AGR2, AHSA1, AIMP1, AK1, AKR1A1, AKR1B1, AKR1C4, AKT1, AKT3, ALDH7A1, ALDOA, ALOX15B, AMPH, ANP32A, AP1B1, AP1G2, ARF1, ARF3, ARFGAP2, ARHGDIB, ARHGEF16, ARL1, ARL2, ARL5A, ARL8A, ARMC5, ARRDC3, ASB8, ASB9, ASH1L, ASRGL1, ATE1, ATG7, ATP5PF, ATP6V1F, ATXN3, BAG6, BASP1, BCAN, BCCIP, BCDIN3D, BCL2L2, BEX4, BLOC1S1, BMP5, BOLA3, BORCS5, BPNT1, BRSK2, BTG1, BTLA, C11orf68, C1QL1, C1QL2, C1QTNF1, C1orf56, C21orf91, CA11, CAB39, CAB39L, CABP7, CACYBP, CADM3, CALB2, CAMK2A, CAMK2B, CAMK2D, CAMLG, CAND1, CARD18, CASK, CASTOR1, CBLN2, CBLN4, CBR3, CCDC24, CCDC50, CCK, CCL14, CCL23, CCL25, CD109, CD177, CD2, CD200, CDK5RAP3, CDKN2B, CEP20, CES3, CFL1, CHAC2, CHCHD7, CHFR, CHGB, CHIT1, CHL1, CHN1, CHST10, CHST5, CINP, CKMT1A, CLIC4, CLINT1, CLUL1, CNOT1, CNOT9, CNP, CNRIP1, COASY, COL23A1, COL6A2, COL9A3, COLEC10, COMTD1, COQ7, COX5A, CPNE6, CRK, CRKL, CRP, CRTAC1, CRYBB1, CRYGS, CRYL1, CRYZL1, CSTB, CTF1, CUZD1, CYB561D1, CYRIB, DARS1, DCC, DCLK1, DCUN1D1, DCUN1D5, DDAH1, DIPK1C, DLG2, DLG4, DLK2, DNAJA4, DNAJB9, DOC2B, DOT1L, DPH7, DPYSL5, DTD2, ECHS1, ECM1, EFHD2, EFS, EGLN2, EIF1AD, EIF3G, EIF4B, EIF4G2, ELAVL2, ENAH, ENO1, ENO2, EPHA10, EPHA3, EPHA4, EPHA5, EPN1, EPS8L1, ERP44, ETS2, EYA2, F5, FABP3, FAF2, FAM162A, FAM163B, FAM174A, FAM209B, FGFR1, FHIT, FKBP1A, FKBP4, FLII, FMO3, FN3K, FOXO1, FSD1, FTL, FTO, G3BP2, GABARAP, GABARAPL1, GAGE2A, GAGE2B, GAP43, GARS1, GAS7, GDI1, GDI2, GFAP, GFRA2, GGA1, GGA3, GGCT, GHR, GLRX3, GLT8D1, GLTP, GLUL, GPC3, GPI, GRN, GSR, GSTZ1, GUCA2B, GUK1, H1-10, HAGH, HAGHL, HARS1, HAX1, HBE1, HBQ1, HERC1, HGS, HID1, HMGCS1, HMGCS2, HOMER1, HOPX, HPCAL1, HPRT1, HS3ST3A1, HS6ST3, HSP90AA1, HSP90AB1, HSPA1B, HSPBP1, HSPH1, HYKK, ICAM5, IDI1, IFNA14, IFNLR1, IGBP1, IGLON5, IL15, IRF1, IRF6, ISOC1, ITGB1BP2, JAG1, JUP, KBTBD11, KCNF1, KCTD2, KERA, KIF23, KMT2C, KRT19, LACTB2, LANCL1, LANCL2, LCN1, LGALS1, LIN7A, LIN7B, LINGO1, LINGO3, LMO4, LRFN2, LRP1, LRP6, LRRFIP2, LRRN1, LRTM2, MADCAM1, MAGED1, MAGI2, MAP1LC3A, MAP1LC3B, MAP2K1, MAP4K1, MAPK1, MAPK10, MAPK3, MAPK6, MAPK8, MAPRE1, MAPRE3, MAZ, MCAM, MCEE, MDGA2, MDH1, ME1, MET, MFGE8, MLEC, MMP10, MMP2, MMP3, MMP8, MOB4, MPC1, MPI, MRPL38, MTMR7, MVK, NAALADL1, NAPB, NCALD, NCAN, NCK2, NCKIPSD, NCOA7, NECAB1, NECAB3, NEFH, NEFL, NEGR1, NETO1, NFIA, NIP7, NME1, NPLOC4, NPTX1, NPTX2, NPTXR, NRCAM, NRGN, NSDHL, NSFL1C, NT5DC3, NTN1, NTNG1, NTS, NUCB2, NUDCD3, NUDT11, NUDT2, NUDT3, NUDT7, OAT, OLR1, OTULIN, PA2G4, PAFAH1B2, PCDH1, PCOLCE2, PCSK1, PCSK2, PCYOX1L, PDCD5, PDE1A, PDE1B, PDGFA, PDHX, PDK2, PDLIM4, PDLIM5, PDP1, PDYN, PEA15, PEBP1, PEX14, PFDN2, PFDN4, PFN1, PGAM1, PGAM2, PGD, PGK1, PGP, PHPT1, PHYHIPL, PIANP, PICK1, PILRA, PITPNA, PLCB1, PLCD1, PLEKHO2, PLPBP, PLXNA1, PLXNA4, PNMA2, POP7, PPIA, PPIL1, PPM1B, PPM1F, PPM1G, PPME1, PPP1R1A, PPP1R2, PPP2R1A, PPP2R5A, PPP2R5D, PPP3R1, PRDX1, PRDX3, PRKG1, PROK2, PRSS1, PRTFDC1, PSMA2, PSMA7, PSMB2, PSMB5, PSMB6, PTER, PTP4A1, PTPA, PTPMT1, PTPN11, PTPRJ, PTPRR, PUDP, PXDNL, QPCTL, RAB13, RAB3IL1, RABL6, RAD23A, RAF1, RANBP3, RBBP4, RBFOX2, RCAN2, RDH16, RDX, REG4, REXO2, RFNG, RGMB, RHOT1, RNASE13, RND1, RNF122, RNF215, RTN4R, RTN4RL1, RWDD1, S100A13, S100A16, S100A9, SCG5, SCGN, SCUBE1, SDF2, SELENOS, SEMA5B, SEMA6B, SENP8, SERPINB2, SERPINE1, SERPINE2, SEZ6L, SFN, SFRP1, SH3BGRL2, SH3BGRL3, SH3GL2, SH3GL3, SH3PXD2B, SHANK3, SHD, SIGLEC7, SIRAL2, SIRT5, SLIT2, SMAD5, SMAP1, SMARCC1, SMIM9, SMOC1, SMOC2, SMURF1, SNCG, SNRPF, SNX15, SPART, SPATA46, SPATC1L, SPC25, SPINK13, SPP1, SST, ST13, ST8SIA6, STAMBPL1, STAR, STARD10, STMN1, STMN2, STMN3, STOML2, STX7, SUB1, SUMO2, SUMO3, SUMO4, SYAP1, SYNE2, SYT12, SYT5, TAGLN2, TAGLN3, TATDN1, TATDN3, TAX1BP3, TBCA, TBCB, TBCE, TCEAL3, TCEAL5, THRB, THY1, TIMM10, TIPRL, TMA16, TMEM132B, TMEM132C, TMEM132D, TMOD2, TMOD3, TNFRSF11B, TNFRSF1B, TOR1AIP2, TP53I11, TP53I13, TP53I3, TPT1, TRAPPC3, TREM1, TRIM21, TRIM9, TRIML1, TRMT6, TSN, TSSK1B, TSTD1, TTC1, TTC9, TWF2, TXNL4B, TXNRD1, TYK2, UBE2D2, UBE2E3, UBE2G2, UBE2H, UBE2I, UBE2K, UBE2N, UBE2V2, UBE2Z, UBL4A, UCHL1, UCHL5, UFC1, UGP2, ULBP2, UMOD, UNC5D, USP14, VCPIP1, VEGFC, VIP, VOPP1, VPS29, VPS4A, VSIG4, VSNL1, VTI1B, VWC2, WARS1, WNT10B, WNT16, YWHAB, YWHAE, YWHAG, YWHAH, YWHAQ, YWHAZ, ZNF41, ZNF483, ZRANB1

Column: ALZ-21-e70894-s001.xlsx-Table_S4-Table_S4_Differential_protein_abundance_analysis_results_for_executive_function
Genes (496): ACE, ACHE, ACP1, ACSF2, ACVR2A, ADAM11, ADAM23, ADAMTSL2, ADAT1, ADGRB1, ADGRB2, ADGRB3, ADGRL3, ADPRS, AGFG1, AHSA1, AIMP1, AK1, AKR1B1, AKR1C4, AKT1, AKT3, ALCAM, AMIGO1, AOC1, APLP1, APOA2, ARF1, ARF3, ARHGAP30, ARHGEF16, ARL1, ARL2, ASB9, ATE1, ATG7, ATP5PF, ATP6V1F, B4GALT6, BCCIP, BCDIN3D, BCL2L2, BEX4, BMP5, BMPR2, BOLA3, BORCS5, BPNT2, BRSK2, BSG, C11orf87, C1GALT1C1, C1QL2, C1QTNF4, CA11, CAB39, CAB39L, CABP7, CACNA2D3, CADM2, CADM3, CALY, CAMK2A, CAMK2B, CAMK2D, CAMLG, CAND1, CASK, CBLN1, CBLN2, CBLN4, CCDC24, CCK, CCL21, CCL25, CD177, CD200, CD274, CD55, CDK5RAP3, CDON, CEP20, CFH, CHCHD7, CHGB, CHIT1, CHL1, CHN1, CHRD, CHRDL2, CHST10, CINP, CLEC2L, CLSTN2, CLUL1, CNP, CNRIP1, CNTN3, CNTN4, CNTN5, CNTNAP2, COL23A1, COL9A3, COMTD1, COX5A, CPA1, CPVL, CRACR2A, CRTAC1, CRYZL1, CSTB, CTF1, CUTA, CYB561D1, CYBC1, DARS1, DCC, DCUN1D1, DCUN1D5, DDI2, DHRS9, DIPK1C, DKK3, DLG2, DLG4, DLK2, DNAJB11, DNAJB12, DNAJB9, DNAJC30, DOC2B, DPCD, DUSP3, ECM1, EFNA2, EFNA3, EFNA5, EFNB2, EFNB3, EFS, EIF4B, EIF4G1, EIF4G2, ELAVL2, EMC4, ENO1, EPHA10, EPHA4, EPHA5, EPHB2, EPHB6, EPN1, FABP3, FAF2, FAM163B, FAM177A1, FAM219B, FCER2, FGF19, FGFR1, FGFR3, FHIT, FOXO1, FSD1, FSTL4, FZD5, FZD8, FZD9, G3BP2, GAGE2A, GAGE2D, GALNT13, GALNT9, GARS1, GAS7, GEM, GFAP, GFRA2, GGA3, GLRX3, GLTP, GLUL, GNAI3, GPI, GRIA4, GUK1, HAGH, HAGHL, HAX1, HBQ1, HERC1, HES5, HID1, HK1, HMGCS1, HOMER1, HS6ST3, HSD11B1, HSPA8, HYKK, HYOU1, ICAM5, IFNLR1, IGBP1, IGFBP2, IGLON5, IGSF8, IL6ST, IRF1, IRF6, ISOC1, ITGB1BP2, JAG1, JAM2, KBTBD11, KCTD2, KERA, KIF1C, KIRREL2, KMT2C, KRT19, LACTB2, LANCL1, LDLRAD3, LIMD1, LIN7A, LIN7B, LINGO1, LINGO3, LMO4, LRFN2, LRP11, LRP12, LRP8, LRRC4C, LRRN1, LRRTM2, LRTM2, MAD2L1BP, MAGED1, MAN1A2, MANBA, MANSC1, MAP1LC3A, MAP2K1, MAP4K1, MAPK1, MAPRE3, MAZ, MDGA2, MED11, MED4, MET, MFGE8, MGAT3, MLEC, MMP10, MMP8, MOB4, MRPL38, MTMR7, MVK, N4BP2L2, NAALADL1, NAPB, NBL1, NCAM1, NCAN, NCK2, NCKIPSD, NCOA7, NECAB1, NECTIN1, NEFH, NEFL, NEGR1, NETO1, NETO2, NEU1, NFASC, NFIA, NGDN, NKIRAS1, NOG, NPTN, NPTX1, NPTX2, NPTXR, NRCAM, NRG3, NSDHL, NSFL1C, NT5DC3, NTM, NTNG1, NTRK2, NTRK3, NTS, NUDT2, NUDT7, NUTF2, NXPH1, OLFM1, OPCML, OTULIN, PCDH1, PCSK1, PCSK1N, PCSK2, PDCD5, PDE1B, PDLIM4, PDYN, PEA15, PEBP1, PET117, PFDN2, PFDN4, PHPT1, PHYHIPL, PIANP, PICK1, PLCD1, PLPBP, PLXNA1, PLXNA4, PLXNC1, PLXND1, PNLIPRP1, PNMA2, PNPO, PON2, PPIA, PPIL1, PPM1F, PPME1, PPP1R1A, PPP1R2, PPP2R1A, PPP2R5A, PPP2R5D, PPP3R1, PPY, PRDX3, PRSS27, PRTFDC1, PSMB10, PSMB6, PSMD10, PTHLH, PTPA, PTPMT1, PTPRJ, PTPRR, PUDP, QPCT, QPCTL, RAB14, RAB24, RAET1L, RBM3, RDH16, RDX, RELN, RELT, RFNG, RGMA, RGMB, RHOT1, RNASE13, RND1, RNF215, ROBO1, ROBO2, ROR1, RSPO1, RSPO3, RTN4R, RTN4RL1, RWDD1, S100A13, S100A16, SCARF1, SCG5, SCN3B, SDC3, SDF2, SELENOS, SEMA3G, SEMA4A, SEMA4D, SEMA5B, SEMA6B, SEMA6D, SEMA7A, SENP8, SERPINB2, SERPINE1, SETMAR, SEZ6L, SFN, SH3PXD2B, SHANK3, SIRT5, SLITRK1, SMAD5, SMAP1, SMIM24, SMIM9, SMOC1, SMOC2, SMTN, SNAPIN, SNRPF, SOD2, SORCS1, SORCS3, SPATC1L, SPC25, SPINK13, SPON2, SPP1, SRXN1, SST, STATH, STMN1, STMN2, SURF1, SYAP1, SYT12, TAC1, TAFA5, TATDN1, TBCA, TBCE, TCEAL3, TCEAL5, TFPI2, THOP1, THPO, THSD1, TIPRL, TLNRD1, TMA16, TMCC3, TMEFF1, TMEM132A, TMEM132B, TMEM132D, TMOD2, TMOD3, TMX3, TNFRSF11B, TNFRSF18, TNFRSF21, TNR, TP53I11, TPT1, TRAPPC3, TREM1, TRIM54, TRIM9, TRMT6, TSN, TSTD1, TTC9, TYRO3, UBA1, UBE2H, UBE2N, UCHL1, UCHL5, UGP2, ULBP2, UNC5A, UNC5C, UNC5D, USP14, VAC14, VAT1L, VEGFC, VIP, VOPP1, VPS29, VPS4A, VTA1, VWC2, WBP2, WIF1, WNT10B, WNT16, YWHAB, YWHAE, YWHAG, YWHAH, YWHAZ

Column: ALZ-21-e70894-s001.xlsx-Table_S5-Table_S5_Differential_protein_abundance_analysis_results_for_language
Genes (458): ACHE, ACVR2A, ADAM23, ADAT1, ADGRB1, ADGRB2, ADGRL3, ADPRS, AGAP3, AGFG1, AHSA1, AIDA, AIMP1, AK1, AKR1B1, AKR1C4, AKT1, AKT3, ALCAM, AMIGO1, AP1B1, ARAF, ARF1, ARHGAP30, ARHGDIB, ARHGEF16, ARL2, ARL8A, ASB9, ATE1, ATG7, ATP5PF, ATP6V1F, B4GALT6, BCAN, BCCIP, BCDIN3D, BLOC1S1, BLVRA, BOLA3, BORCS5, BPNT1, BRICD5, BRSK2, C11orf68, C11orf87, C1QL2, C1QTNF1, C1QTNF4, CAB39, CAB39L, CABP7, CACNA2D3, CADM2, CADM3, CALB2, CAMK2A, CAMK2B, CAMK2D, CAMLG, CAND1, CASK, CBLN2, CBLN4, CBR3, CCDC43, CCDC50, CCK, CCL23, CCL25, CD109, CD200, CD274, CD55, CDC42, CDK5RAP3, CDON, CEP20, CES3, CFL1, CHCHD7, CHGB, CHIT1, CHL1, CHN1, CHST10, CINP, CLIC4, CNP, CNRIP1, CNTN5, CNTNAP2, COL23A1, COL9A3, COPS5, COX5A, CRK, CRKL, CRTAC1, CSRP2, CSTB, CSTPP1, CTF1, CXCL8, DARS1, DCC, DCUN1D1, DCUN1D5, DKK3, DLG2, DLG4, DLK2, DNAJA4, DNAJB9, DNAJC30, DOC2B, DPCD, DPYSL5, DSTN, ECE1, ECM1, EFHD2, EFNA3, EFNB2, EFS, EIF1AD, EIF4B, EIF4G2, EIF4H, ELAVL2, ELFN2, ENO1, ENPP2, EPHA10, EPHA4, EPHA5, EPHB6, EPN1, ERP44, FABP3, FAF2, FAM163B, FCER2, FGFR1, FHIT, FKBP1A, FKBP4, FN3K, FOXO1, FSD1, FUT5, FZD9, G3BP2, GAGE2A, GARS1, GAS7, GDI1, GFAP, GFRA2, GGA3, GLRX3, GLUL, GPC3, GPI, GUK1, HAGH, HAGHL, HARS1, HAX1, HBQ1, HERC1, HGS, HID1, HMGCL, HMGCS1, HOMER1, HOXA5, HPRT1, HS6ST3, HSP90AA1, HSP90AB1, HYKK, ICAM5, IGBP1, IGFBP2, IGFBP5, IGLON5, IGSF8, IL15, IL6ST, IRF1, IRF6, ISOC1, ITGB1BP2, JAG1, JUP, KBTBD11, KCTD2, KERA, KIF1C, KIRREL2, KMT2C, LACTB2, LANCL1, LANCL2, LCN1, LGALS1, LIN7A, LIN7B, LINGO1, LINGO3, LMO4, LRFN2, LRP12, LRP6, LRRFIP2, LRRN1, LRRTM2, LRTM2, LZIC, MANBA, MAP1LC3A, MAP2K1, MAP4K1, MAPK1, MAPK10, MAPK3, MAPRE3, MAZ, MCEE, MDGA2, MET, MFGE8, MLEC, MMP1, MMP10, MMP2, MMP7, MMP8, MTMR7, MVK, MYL12A, NCAN, NCK2, NCKIPSD, NCOA7, NDUFAF8, NECAB1, NECTIN1, NEFH, NEFL, NEGR1, NETO1, NFIA, NKIRAS1, NPTX1, NPTX2, NPTXR, NRCAM, NRG3, NSDHL, NSFL1C, NT5DC1, NT5DC3, NTNG1, NTS, NUDCD2, NUDT2, NUTF2, OLA1, OLFM1, OPCML, OTULIN, PAFAH1B2, PARVA, PCDH1, PCOLCE2, PCSK1, PCSK1N, PCSK2, PDCD5, PDE1B, PDHX, PDLIM4, PDLIM5, PEA15, PEBP1, PFDN2, PFDN4, PFN1, PGAM1, PHPT1, PHYHIPL, PI3, PIANP, PKM, PLCD1, PLEKHF2, PLEKHO2, PLPBP, PLXNA1, PLXNA4, PMM2, PNLIPRP1, PNMA2, PPIA, PPIL1, PPM1B, PPM1F, PPME1, PPP1R1A, PPP1R2, PPP2R1A, PPP2R5A, PPP2R5D, PPP3R1, PRDX3, PRKACA, PRTFDC1, PSENEN, PSMB2, PSMB5, PSMB6, PSMD9, PTPA, PTPN11, PTPRJ, PTPRR, PTPRS, PUDP, QPCT, QPCTL, RAB24, RAB3IL1, RABL6, RBBP4, RBP4, RDH16, RDX, REXO2, RGMB, RNASE13, RNASE4, RND1, RNF215, ROBO2, RTN4R, RTN4RL1, RWDD1, S100A13, S100A16, S100A6, SCARF1, SCG5, SCN3B, SDF2, SEMA3G, SEMA4B, SEMA5B, SEMA7A, SENP8, SERPINB2, SERPINE1, SEZ6L, SFN, SH3BGRL2, SH3GL2, SH3PXD2B, SHANK3, SIGLEC7, SIRT5, SLITRK1, SMAP1, SMIM9, SMOC1, SMOC2, SNRPF, SNX15, SOD3, SORCS1, SPART, SPATC1L, SPC25, SPINK13, SPP1, SRI, STMN1, STMN2, SUMO2, SUMO3, SUMO4, SUN3, SYAP1, SYT12, TATDN1, TAX1BP3, TBCA, TBCB, TBCE, TCEAL3, TCEAL5, THBS1, THSD1, THY1, TIMP1, TIPRL, TKFC, TMA16, TMEM132B, TMEM132D, TMOD2, TMOD3, TNFRSF10D, TNFRSF11B, TNFRSF21, TP53I3, TPT1, TRAPPC3, TREM1, TRIM9, TRMT6, TSTD1, TTC1, TTC9, TXNL4B, TYRO3, UBA1, UBE2H, UBE2I, UBE2N, UBE2Z, UBL4A, UCHL1, UFC1, UGP2, ULBP2, UNC5D, USP1, USP14, VAC14, VEGFC, VIP, VOPP1, VPS4A, VTA1, VWC2, WARS1, WBP2, WIF1, WNT10B, WNT16, YWHAB, YWHAE, YWHAG, YWHAH, YWHAQ, YWHAZ, ZFAND1

Column: ALZ-21-e70894-s001.xlsx-Table_S6-Table_S6_Differential_protein_abundance_analysis_results_for_longitudinal_memory
Genes (710): ABHD5, ACBD7, ACE, ACHE, ACP1, ACP6, ACVR2A, ADAM23, ADAMTS13, ADAMTSL1, ADAMTSL2, ADAT1, ADGRB1, ADGRL3, ADH4, ADPRH, AFM, AGAP3, AGFG1, AGR2, AHSA1, AIMP1, AK1, AKR1B1, AKR1C4, ALCAM, ALDOA, AMPH, ANAPC7, ANTXR2, AP1B1, APLP1, APOA1, APOL1, ARF1, ARF3, ARHGAP30, ARHGEF16, ARL1, ARL2, ARL4D, ARMC5, ASB9, ASPSCR1, ATE1, ATG7, ATP13A1, ATP1B1, ATP5PF, ATP6V1F, ATRN, AUH, B3GNT2, B4GALT1, B4GALT2, B4GALT6, BAG6, BATF, BCCIP, BCDIN3D, BCHE, BICD1, BMP4, BMP5, BMP6, BOLA3, BORCS5, BPNT2, BRSK2, BSG, BTD, BTG1, C11orf87, C14orf93, C1GALT1C1, C1QL2, C1RL, C21orf91, C5, C8G, CAB39, CAB39L, CABLES2, CABP7, CACNA2D3, CADM2, CADM3, CALB2, CALCB, CALY, CAMK2A, CAMK2B, CAMK2D, CAMLG, CAND1, CARD18, CBFB, CBLN4, CCDC24, CCK, CCL21, CCL25, CD177, CD1B, CD2, CD200, CD248, CD27, CD274, CD4, CD55, CD7, CD86, CDK5RAP3, CDKL2, CDKN2B, CDNF, CDON, CELA2A, CEP20, CES3, CFI, CFL1, CFP, CGREF1, CHCHD7, CHFR, CHIT1, CHL1, CHMP3, CHN1, CHRD, CHRDL2, CHST1, CHST10, CHST15, CINP, CLEC2L, CLEC4C, CLEC4D, CLNK, CLUL1, CNOT1, CNP, CNRIP1, CNTN3, CNTN5, COASY, COL9A1, COL9A3, COLGALT1, COMTD1, COX5A, CPB2, CRH, CRK, CRKL, CRP, CRPPA, CRTAC1, CRYZL1, CSDC2, CSF3R, CTF1, CUTA, CXCL6, CYB561D1, CYBC1, CYTH1, DARS2, DCC, DCLK1, DCUN1D1, DCUN1D5, DDAH1, DDX25, DFFA, DIPK1C, DKK3, DKK4, DLAT, DLG2, DLG4, DLK1, DLK2, DLL1, DNAJB9, DOC2B, DSG2, DTD2, DYNC1LI2, ECM1, EDC4, EFHD2, EFNA3, EFNB2, EFNB3, EFS, EGFLAM, EIF4B, EIF4G2, ELAVL2, ELFN2, ELL, EMC10, EMG1, EMILIN3, ENG, ENO1, ENO2, EPHA10, EPHA3, EPHA5, EPHB2, EPHB4, EPHB6, EPN1, EPS15L1, ESAM, ETV7, F10, F7, F9, FABP3, FAF2, FAHD1, FAM110A, FAM163B, FAM177A1, FAM20A, FAM241A, FAM3D, FAP, FCER2, FCGR1A, FETUB, FGD2, FGF19, FGFR3, FGL1, FH, FHIT, FKBP1A, FLRT2, FLRT3, FMO3, FMOD, FOXO1, FREM1, FSD1, FZD5, FZD8, FZD9, GABARAP, GABARAPL1, GAGE2A, GAP43, GARS1, GAS7, GC, GDA, GDI1, GDPD1, GFRA2, GFUS, GGA3, GGCT, GGT5, GHR, GHRH, GIMAP4, GLIPR2, GLRX3, GLTP, GLUL, GNAI3, GOLPH3, GP5, GPI, GPX3, GRM4, GSTA2, GSTZ1, GUK1, GZMK, H1-10, H2AC1, H2AC11, H2AC25, H2BC12, H2BC21, H2BC26, H3C1, HABP2, HAGH, HAGHL, HAX1, HBE1, HCLS1, HDGFL1, HDGFL3, HEMK2, HES6, HHIP, HID1, HJV, HK1, HMGCS2, HOMER1, HOPX, HPRT1, HS3ST3A1, HS6ST3, HSP90AB1, HSPH1, HYKK, ICAM2, ICAM5, IDI1, IFIT2, IFNA14, IGBP1, IGLON5, IGSF8, IL12B, IL15, IL17RA, IL19, IL1RAP, IL3RA, IL5RA, IRF1, IRF6, ISOC1, ITGB5, ITIH1, ITIH2, JAG1, JAK2, JAM2, KBTBD11, KCTD2, KIRREL2, KLHL3, KMT2C, KRT19, L3MBTL2, LACTB2, LANCL1, LCP1, LECT2, LGALS1, LIN7A, LIN7B, LINGO1, LINGO3, LMNB2, LMO4, LRFN2, LRIG3, LRP12, LRP2, LRP6, LRRN1, LRRTM2, LRTM2, LTBP4, LUM, MAGED1, MANSC1, MAP1LC3A, MAP1LC3B, MAP1LC3B2, MAP2K1, MAP2K5, MAP4K1, MAPK1, MAPK6, MAPK8, MAPK9, MAPRE3, MAT1A, MAT2B, MCEE, MDGA2, MDH1, MED11, MET, METRNL, MGAT3, MINPP1, MLEC, MMP1, MMP10, MMP13, MMP3, MOB4, MPI, MRC2, MRPL55, MST1, MTMR7, MVK, MXRA8, MYORG, MZB1, NAALADL1, NAPB, NBL1, NCAN, NCK2, NCKIPSD, NCOA7, NECAB3, NECTIN1, NEFH, NEFL, NEGR1, NETO1, NFASC, NFIA, NID2, NIP7, NME1, NOG, NOTCH1, NOTCH3, NOTUM, NPTX2, NPTXR, NR1D1, NRCAM, NRGN, NRP2, NSFL1C, NT5DC3, NTM, NTNG1, NTRK2, NTS, NUDT2, NUDT3, NUDT7, OAT, OGFR, OLAH, OLFML3, OPCML, OTC, OTULIN, P3H1, PCDH1, PCSK1, PCSK1N, PCSK2, PDCD5, PDE1B, PDE4C, PDGFRA, PDHX, PDK2, PDLIM4, PDYN, PEA15, PEBP1, PELI2, PEX14, PFDN2, PFDN4, PGAM1, PGD, PGK1, PGM1, PGP, PHPT1, PHYHIPL, PIANP, PICK1, PIGR, PIR, PLA2G12B, PLA2R1, PLCB1, PLCD1, PLEKHO2, PLXNA1, PLXNA4, PLXND1, PMF1, PNMA2, POFUT3, POP7, PPIA, PPIL1, PPME1, PPP1R1A, PPP1R2, PPP3R1, PPP4R3A, PRDX3, PROC, PROCR, PRRG4, PRSS27, PRTFDC1, PRTG, PSMA1, PSMA2, PSMA4, PSMA7, PSMB10, PSMB2, PSMB3, PSMB5, PSMB6, PSPH, PTER, PTK7, PTPA, PTPMT1, PTPRJ, PTPRR, PUDP, PYCR1, QPCT, QPCTL, QPRT, RAB3IL1, RABL6, RAD51C, RBFOX1, RBFOX2, RBM3, RBP4, RDH16, RELT, RFNG, RGMA, RGMB, RHOT1, RLBP1, RNASE13, RND1, RNF122, RNF215, ROBO1, ROBO2, ROCK2, ROR1, RPL26L1, RPS5, RSPO1, RSPO3, RTN4R, RTN4RL1, S100A13, S100A16, SAP30, SARS1, SCARF1, SCFD1, SCG5, SCN3B, SDC3, SDF2, SELE, SELENOS, SEMA3G, SEMA5A, SEMA5B, SEMA6D, SEMG1, SENP8, SERPINA12, SERPINA3, SERPINA4, SERPINA7, SERPINB2, SERPIND1, SERPINF2, SEZ6L, SEZ6L2, SFN, SFRP1, SFRP4, SH3BGRL2, SH3GL2, SH3PXD2B, SHANK3, SHMT2, SIRT5, SLAMF7, SLIT2, SLITRK1, SLITRK5, SMAD5, SMAP1, SMARCC1, SMIM24, SMOC1, SMOC2, SMURF1, SNRPF, SNU13, SNX4, SORCS1, SPACA3, SPATA46, SPATC1L, SPC25, SPINK13, SPINK2, SPON2, SPP1, SPRN, ST13, ST8SIA1, STAR, STATH, STC1, STMN1, STMN2, STMN4, SUB1, SUFU, SUMO2, SUMO3, SUMO4, SURF1, SYNE2, SYT2, SYT5, TAC1, TAGLN2, TATDN1, TATDN3, TBCA, TCEAL3, TCEAL5, TEK, TFF3, TGFBI, TGM4, TIE1, TIMM13, TIPRL, TLN2, TMEFF1, TMEM132B, TMEM132D, TMIGD2, TMOD2, TMOD3, TMX3, TNFRSF17, TNFRSF18, TNFRSF21, TNRC6B, TNXB, TP53I11, TPT1, TRAPPC3, TREM1, TRIM3, TRIM9, TRIML1, TSN, TSSK1B, TST, TSTD1, TTC1, TTC9, TXNRD1, UBE2H, UBE2M, UBE2N, UBE2Z, UBL4A, UCHL1, UCHL5, UFC1, UGP2, UNC5C, UNC5D, USP14, VCAM1, VCPIP1, VCX, VIP, VIT, VPS29, VPS4A, VSNL1, VWC2, WFDC2, WIF1, WNT10B, WNT16, WNT5B, WTAP, YAE1, YWHAB, YWHAE, YWHAG, YWHAH, YWHAZ, YY1, ZBTB33, ZNF483, ZRANB1

Column: ALZ-21-e70894-s001.xlsx-Table_S7-Table_S7_Differential_protein_abundance_analysis_results_for_longitudinal_executive_function
Genes (400): ABHD5, ACBD7, ACE, ACHE, ACVR2A, ACVRL1, ADAM23, ADGRB1, ADPRS, AGAP3, AGFG1, AGR2, AIMP1, AKT1, ALCAM, AP1B1, APLP1, ARF1, ARF3, ARF5, ARHGAP30, ARHGEF16, ARL2, ARL4D, ASB9, ASPSCR1, ATE1, ATG7, ATP5PF, ATP6V1F, B3GNT6, B4GALT6, BATF, BCCIP, BCDIN3D, BLOC1S1, BMP5, BMP6, BMPR2, BORCS5, BPIFA2, BPNT1, BRICD5, BRSK2, BSG, C11orf87, C1QL2, C21orf91, CAB39, CAB39L, CABP7, CACNA2D3, CADM2, CADM3, CALCB, CALY, CAMK2A, CAMK2B, CAMK2D, CAMLG, CAND1, CBLN4, CBR3, CCDC24, CCK, CCL25, CCL28, CD164L2, CD2, CD200, CD248, CD274, CD28, CD55, CD83, CDH7, CELA2A, CFL1, CHCHD7, CHFR, CHGB, CHIT1, CHL1, CHN1, CHRD, CHRDL2, CHRNB3, CHST2, CINP, CLEC2L, CLUL1, CNOT1, CNP, CNRIP1, CNTN5, COL6A5, COL9A1, COMTD1, COX5A, CRYZL1, CSF3R, CUTA, CYBC1, CYTH1, DCC, DCUN1D1, DCUN1D5, DDIT3, DKK3, DKK4, DLG2, DLG4, DLK2, DNAJB9, DOC2B, DPYSL5, DTD2, ECM1, EED, EFHD2, EIF4B, EIF4G2, ELAVL2, ELL, ENO1, ENPEP, EPHA10, EPHA5, EPHA8, EPHB6, EPN1, ESAM, EXTL2, FABP3, FAF2, FAM163B, FAM177A1, FAM3C, FAM3D, FBLN1, FGFR3, FOXO1, FSD1, FZD8, FZD9, GAGE2A, GAP43, GARS1, GAS7, GDI1, GDPD1, GFRA2, GGA3, GHR, GLRX3, GLTP, GPI, GSTA3, GUK1, HAGH, HAGHL, HAX1, HBE1, HDGFL3, HID1, HMGCS1, HMGCS2, HOMER1, HS6ST3, HSPH1, HYKK, ICAM5, IDI1, IFNA14, IGBP1, IGLON5, IL18RAP, IRF1, IRF6, ISOC1, ITGB5, JAG1, JAM3, KBTBD11, KCTD2, KMT2C, KRTDAP, LANCL1, LGALS1, LIN28B, LIN7A, LIN7B, LMO4, LRFN2, LRRN1, LRTM2, LYG2, LZIC, MANSC1, MAP1LC3A, MAP2K1, MAP4K1, MAPK1, MAPK10, MAPK3, MAPRE3, MAZ, MDGA2, MET, MLEC, MMP10, MMP13, MMP3, MPI, MRC2, MRPL12, MRPL55, MTMR7, MVK, NADK, NBL1, NCAM1, NCAN, NCK2, NCKIPSD, NCOA7, NDUFAF8, NECAB3, NECTIN1, NEFH, NEFL, NETO1, NETO2, NEURL4, NFIA, NKIRAS1, NME1, NMRAL1, NOTUM, NPTX2, NPTXR, NRCAM, NT5DC3, NTN1, NTNG1, NUDT11, NUDT7, OLFML3, OPCML, OPHN1, OTULIN, PCDH1, PCSK1, PCSK2, PDCD5, PDE1B, PDGFRA, PDHX, PDK2, PDLIM4, PDYN, PDZD7, PEBP1, PFDN2, PFDN4, PGAM1, PGAM2, PGD, PHPT1, PHYHIPL, PIANP, PIGR, PLCD1, PLEKHO2, PLPBP, PLXNA1, PNMA2, PPIA, PPIL1, PPP1R2, PPP3R1, PRDX3, PRRG4, PRSS1, PRTFDC1, PSMD6, PSPH, PTER, PTPA, PTPMT1, PTPN11, PTPN9, PTPRR, PYCR1, QPCT, RAB3IL1, RDH16, REG4, RGMB, RND1, RNF215, ROR1, RTN4RL1, S100A13, S100A16, SAMM50, SAP30, SCG5, SCN3B, SCN4B, SDCBP2, SDF2, SELENOS, SEMA3G, SEMA5B, SEMA6D, SENP8, SERPINB2, SEZ6L, SFRP1, SH3BGRL2, SH3PXD2B, SLAMF8, SLIT2, SLITRK1, SLITRK5, SMAD5, SMAP1, SMIM24, SMOC1, SMOC2, SNRPF, SPACA5, SPART, SPC25, SPINK2, SPON2, SPP1, SST, ST8SIA4, ST8SIA6, STARD7, STATH, STK3, STMN1, STMN2, SUFU, SUMO2, SUMO4, SYT5, TAC1, TAGLN2, TATDN3, TAX1BP3, TBCA, TCEAL3, TCEAL5, TCF21, THOP1, TIPRL, TMEM132B, TMEM132D, TMOD2, TMOD3, TMPRSS11D, TNFRSF18, TNFRSF21, TP53I11, TRAPPC3, TREM1, TRIM9, TSTD1, TTC1, TTC9, TXNRD1, UBE2I, UBE2N, UBE2W, UBE2Z, UBXN4, UCHL1, UCHL5, UFC1, UGP2, UNC5A, UNC5D, VCPIP1, VIP, VPS4A, VSNL1, VWC2, WFDC2, WNT10B, YWHAB, YWHAE, YWHAG, YWHAH, YWHAZ, ZC3H12A, ZNF41

Column: ALZ-21-e70894-s001.xlsx-Table_S8-Table_S8_Differential_protein_abundance_analysis_results_for_longitudinal_language
Genes (356): ACBD7, ACHE, ADAM23, AFM, AGAP3, AGFG1, AGR2, AKR1B1, ALDOA, AP1B1, APOB, AREG, ARF1, ARF3, ARHGAP30, ARL2, ARMC5, ASB9, ASPSCR1, ATE1, ATG7, ATP5PF, ATP6V1F, BAG6, BCDIN3D, BMP5, BMP6, BOLA3, BORCS5, BPNT1, BRSK2, BSG, BTD, C1QL2, CAB39, CAB39L, CABP7, CALB2, CALCB, CAMK2A, CAMK2B, CAMK2D, CAMLG, CAND1, CBFB, CBLN4, CCDC24, CCK, CCL25, CD1B, CD2, CD200, CD248, CDK5RAP3, CDON, CEP20, CFHR4, CFL2, CHAC2, CHCHD7, CHFR, CHGB, CHIT1, CHMP3, CHN1, CHRD, CINP, CLUL1, CNOT1, CNOT9, CNP, CNRIP1, COLGALT1, COMTD1, COX5A, CRKL, CRP, CRYZL1, CTF1, CYB561D1, CYREN, DCC, DCUN1D1, DCUN1D5, DGCR2, DLG2, DLG4, DLK2, DNAJB9, DOC2B, DSG2, DTD2, DYNC1LI2, ECM1, EFHD2, EIF1AD, EIF4B, EIF4G2, ELAVL2, ELL, ENO1, EPHA3, EPHA5, EPHB2, EPN1, EPS15L1, ESAM, FABP3, FAF2, FAM163B, FAM3D, FAP, FGF19, FH, FKBP1A, FMR1, FOXO1, FREM1, FZD10, FZD8, FZD9, G3BP2, GAGE2A, GAP43, GARS1, GAS7, GDI1, GFRA2, GGA3, GGCT, GHR, GLTP, GPI, GUK1, HAGH, HAGHL, HAX1, HCLS1, HDGFL3, HID1, HOMER1, HPRT1, HS3ST3A1, HS6ST3, HSP90AA1, HSP90AB1, HSPH1, HYKK, IDI1, IFNA14, IGBP1, IL15, IL3RA, IRF1, IRF6, ISOC1, JAG1, KBTBD11, KCTD2, KIRREL2, KMT2C, LACTB2, LGALS1, LIN7A, LIN7B, LMO4, LRFN2, LRRN1, LRTM2, LUM, MAP1LC3A, MAP2K1, MAP4K1, MAPK1, MAPK8, MAPK9, MAPRE3, MAT2B, MCEE, MET, MMP10, MOB4, MPI, MRC2, MRPL12, MTMR7, MVK, NAPB, NBL1, NCKIPSD, NCOA7, NECAB3, NECTIN1, NEFH, NEFL, NEGR1, NETO1, NFIA, NME1, NPTX2, NPTXR, NRCAM, NRGN, NRP2, NSFL1C, NT5DC3, NTN1, NUDT2, NUDT3, NUDT7, OAT, OTULIN, PAFAH1B2, PCDH1, PCSK1, PCSK2, PDCD5, PDE1B, PDGFRA, PDHX, PDLIM4, PDYN, PEA15, PEBP1, PEX14, PFDN2, PFDN4, PGAM1, PGK1, PHPT1, PHYHIPL, PIANP, PICK1, PLA2R1, PLCB1, PLCD1, PLEKHO2, PLXNA1, POP7, PPIA, PPIL1, PPME1, PPP1R1A, PPP1R2, PPP2R5D, PPP3R1, PRDX3, PRTFDC1, PSMA1, PSMA2, PSMA4, PSMA7, PSMB4, PSMB5, PSPH, PTER, PTPA, PTPMT1, PTPRR, PXDNL, QPCT, RABL6, RBFOX1, RBFOX2, RDH16, RFNG, RGMB, RHOT1, RND1, RNF215, ROBO1, ROR1, RTN4RL1, S100A13, S100A16, SCFD1, SCG5, SCN3B, SELENOS, SEMA5B, SENP8, SERPINB2, SERPINF2, SEZ6L, SEZ6L2, SFRP1, SH3BGRL2, SH3GL2, SH3PXD2B, SHANK3, SLIT2, SMAD5, SMAP1, SMARCC1, SMOC1, SMOC2, SMURF1, SNRPF, SNX4, SPART, SPC25, SPINK13, SPON2, SPP1, SPRN, SSR2, ST13, STAR, STMN1, STMN2, SUMO3, SUMO4, SURF1, SYNE2, SYT5, TAGLN2, TATDN3, TBCA, TCEAL3, TCEAL5, THY1, TIPRL, TMEM132B, TMEM132D, TMIGD2, TMOD2, TMOD3, TNFRSF18, TNFRSF21, TP53I11, TPT1, TREM1, TRIM9, TSTD1, TTC1, TTC9, TXNRD1, UBE2H, UBE2N, UBE2Z, UBL4A, UCHL1, UFC1, UGP2, UNC5D, VCPIP1, VIP, VPS29, VPS4A, VSNL1, WNT10B, YWHAB, YWHAE, YWHAG, YWHAH, YWHAZ
